Source: Rummagene, which extracts columns of genes from supplementary tables. Genes are given as human symbols even where the study used another organism, and not in the table's order.

Genes (240): ABCB1, ABL1, ACE, ACHE, ADAM17, ADAMTS4, ADAMTS5, ADCY1, ADK, ADORA1, ADORA2A, ADORA2B, ADORA3, ADRA2A, ADRA2B, ADRA2C, ADRB3, AGTR1, ALDH1A1, ALDH3A1, ALK, ALOX15, ALOX5, APP, AR, AVPR2, BAD, BCHE, BCL2, BCL2A1, BCL2L1, BCL2L10, BCL2L2, BRAF, BRD2, BRD3, BRD4, CA1, CA12, CA2, CA7, CA9, CAPN1, CAPN2, CASP3, CCKAR, CCKBR, CCR1, CDK2, CDK5, CES1, CES2, CHRM1, CHRM2, CHRM3, CHRM4, CHRM5, CMA1, CNR1, CPB1, CRHR1, CSF1R, CSNK1D, CTRB1, CTSB, CTSC, CTSF, CTSG, CTSH, CTSK, CTSL, CTSS, CTSV, CXCR2, CYP11B1, CYP11B2, CYP19A1, CYP26A1, CYP2A6, CYP2C19, CYP2C9, CYP2D6, CYP3A4, DAO, DGAT1, DHFR, DRD1, DRD3, DRD4, EGFR, EGLN3, ELANE, ELOVL6, EP300, EPAS1, ESR2, F10, F13A1, F2, FDFT1, FKBP1A, GALR3, GCK, GLP1R, GLRA1, GLRA2, GPBAR1, GPR55, GRM2, GRM4, GRM5, GSK3B, HCRTR1, HCRTR2, HPGDS, HSD11B1, HTR1A, HTR2A, HTR2B, HTR6, HTT, ICMT, IDH1, IDO1, IGF1R, JAK2, JAK3, KAT2B, KCNA5, KCNH2, KCNN4, KLKB1, LRRK2, MAOA, MAP3K8, MAPK1, MAPK10, MAPK11, MAPK14, MAPK8, MCL1, MEN1, MET, METAP1, MGLL, MIF, MMP2, MMP3, MMP7, MMP9, MPO, MTNR1A, MTNR1B, NAAA, NISCH, NMBR, NOTUM, NPY5R, NR3C2, OPRD1, OPRK1, P2RX7, PABPC1, PARP1, PARP10, PDE10A, PDE4A, PDE4B, PDE4C, PDE4D, PDE5A, PGR, PIK3CA, PIN1, PLAU, PPIA, PPM1A, PPM1B, PPP1CC, PPP5C, PRCP, PREP, PRKCA, PRKCD, PRKCE, PRKCG, PRKCH, PSMB1, PSMB5, PTAFR, PTGDR2, PTGER1, PTGES, PTGFR, PTK2B, PTPN1, PTPN2, PYGM, RAPGEF3, RAPGEF4, RGS4, RIPK1, RORC, RPS6KA2, SCARB1, SCN10A, SCN2A, SCN9A, SLC2A1, SLC2A2, SLC2A3, SLC6A2, SLC6A3, SLC6A4, SLC6A9, STAT3, SYK, TAAR1, TACR1, TACR2, TACR3, TBXAS1, TDO2, TERT, TGM2, TLR4, TLR9, TNFRSF1A, TNKS, TNKS2, TRPA1, TRPC3, TRPC6, TRPV1, TRPV4, TSPO, TXNRD1, USP10, USP13, VCP
Column: Table2.xls-Supplementary_Table_2-Unnamed_2

Genes (271): ABCB1, ABL1, ACE, ACHE, ADAM17, ADAMTS4, ADAMTS5, ADCY1, ADK, ADORA1, ADORA2A, ADORA2B, ADORA3, ADRA2A, ADRA2B, ADRA2C, ADRB3, AGTR1, ALDH1A1, ALDH3A1, ALK, ALOX15, ALOX5, APH1A, APH1B, APP, AR, AVPR2, BAD, BCHE, BCL2, BCL2A1, BCL2L1, BCL2L10, BCL2L2, BRAF, BRD2, BRD3, BRD4, CA1, CA12, CA2, CA7, CA9, CAPN1, CAPN2, CAPNS1, CASP3, CCKAR, CCKBR, CCNB1, CCND1, CCND2, CCND3, CCNE1, CCNE2, CCR1, CDK1, CDK2, CDK4, CDK5, CDK5R1, CES1, CES2, CHRM1, CHRM2, CHRM3, CHRM4, CHRM5, CHRNA3, CHRNB4, CMA1, CNR1, CPB1, CRHR1, CSF1R, CSNK1D, CTRB1, CTSB, CTSC, CTSF, CTSG, CTSH, CTSK, CTSL, CTSS, CTSV, CXCR2, CYP11B1, CYP11B2, CYP19A1, CYP26A1, CYP2A6, CYP2C19, CYP2C9, CYP2D6, CYP3A4, DAO, DGAT1, DHFR, DRD1, DRD3, DRD4, EGFR, EGLN3, ELANE, ELOVL6, EP300, EPAS1, ESR2, F10, F13A1, F2, FDFT1, FKBP1A, FNTA, FNTB, GABRA1, GABRA2, GABRA3, GABRA5, GABRA6, GABRB2, GABRB3, GABRG2, GALR3, GCK, GLP1R, GLRA1, GLRA2, GPBAR1, GPR55, GRM2, GRM4, GRM5, GSK3B, HCRTR1, HCRTR2, HPGDS, HSD11B1, HTR1A, HTR2A, HTR2B, HTR6, HTT, ICMT, IDH1, IDO1, IGF1R, JAK2, JAK3, KAT2B, KCNA5, KCNH2, KCNN4, KLKB1, LRRK2, MAOA, MAP3K8, MAPK1, MAPK10, MAPK11, MAPK14, MAPK8, MCL1, MEN1, MET, METAP1, MGLL, MIF, MMP2, MMP3, MMP7, MMP9, MPO, MTNR1A, MTNR1B, NAAA, NCSTN, NISCH, NMBR, NOTUM, NPY5R, NR3C2, OPRD1, OPRK1, P2RX7, PABPC1, PARP1, PARP10, PDE10A, PDE4A, PDE4B, PDE4C, PDE4D, PDE5A, PGGT1B, PGR, PIK3CA, PIK3CD, PIK3R1, PIN1, PLAU, PPIA, PPM1A, PPM1B, PPP1CC, PPP5C, PRCP, PREP, PRKCA, PRKCD, PRKCE, PRKCG, PRKCH, PSEN1, PSEN2, PSENEN, PSMB1, PSMB5, PTAFR, PTGDR2, PTGER1, PTGES, PTGFR, PTK2B, PTPN1, PTPN2, PYGM, RAPGEF3, RAPGEF4, RGS4, RIPK1, RORC, RPS6KA2, SCARB1, SCN10A, SCN2A, SCN9A, SLC2A1, SLC2A2, SLC2A3, SLC6A2, SLC6A3, SLC6A4, SLC6A9, STAT3, SYK, TAAR1, TACR1, TACR2, TACR3, TBXAS1, TDO2, TERT, TGM2, TLR4, TLR9, TNFRSF1A, TNKS, TNKS2, TRPA1, TRPC3, TRPC6, TRPV1, TRPV4, TSPO, TXNRD1, USP10, USP13, VCP
Column: Table2.xls-Supplementary_Table_2-Unnamed_8

Paper: PMC13556295
